Paper: PMC13549132 (part 2 of 3)
Gene lists read by software from the paper's tables and supplementary files (Rummagene). Names were converted to human gene symbols, whatever the organism studied; row order is not kept.

Column: thnov16p8501s2.csv--approved_symbol
Genes (2175): OR56A1, TSPAN3, MC3R, ADGRL3, CLEC17A, APLNR, CHRNB1, CHRNB2, ATP5IF1, SLC43A2, LYZL6, S1PR1, CD40LG, SPARC, FXYD1, GPRC5C, PLXNA2, UPK2, PECAM1, IL1RAPL1, EPCAM, SLC2A8, DRD5, COL25A1, CD300LG, GRIN2C, AP2A1, ADCY6, TMPRSS9, KCNQ5, CAPN2, SSTR3, SYNDIG1, EFNB2, SLC51A, ADGRG1, KCNC1, ACE2, EPHB1, KISS1, ASIC2, CASR, LILRB1, ABCG8, IFNAR1, GFRAL, SEMA4A, SLC45A3, TJP1, STX2, SEMA7A, ORAI1, SLC18A3, PCDHA5, ALPP, CD34, SLC18B1, PCDHB11, TMPRSS11B, RAB27A, ADGRF5, GOLM1, PGAP6, LY6G6D, PCDHB1, ROBO1, TRPC4, CACNG1, ADRA2C, GYPB, ADRA1D, F2RL1, SCNN1G, KCNK17, S1PR4, RTP1, BTN3A3, CIB1, EPO, LEPR, SLC38A5, SLC17A5, ABCC6, VIPR2, PCDHGB7, P2RY10, TRPM4, IL4R, SLC75A1, PCDHGA1, SLC22A8, MIP, CDH15, CD84, CLDN12, CCR9, SLIT2, ITGB3, GJA5, SLC46A3, PTGER2, GFRA2, LGALS1, ADGRE5, ADORA2B, HCN3, ACVR1, C1QTNF5, B3GNT3, PCDHB15, TSPAN4, SLC71A2, TNFRSF10D, GP6, ZACN, PCDHAC2, OR13F1, IGSF3, CDHR3, PLXNA3, PDZK1, CD79B, HEG1, DSP, SORL1, OR5T2, F3, USH2A, OR10J1, ANO6, ADGRG6, CD151, MIGA2, MTDH, KCNMA1, REEP2, SLC12A5, HTR1F, PCDH12, SLC16A5, WNT7A, MAGT1, IL13RA1, INSR, CD248, CLEC7A, SLC17A7, ADRA2B, MYO18A, SLC4A8, DEGS1, FFAR2, AMOT, CXCR2, PHB2, ADAM2, ARL2, NTRK1, SLC2A1, NPHS2, SLC30A3, FZD4, DLL1, SCN9A, TSPAN10, NCMAP, PCDHAC1, RHBDL1, BCAP31, KCNA2, KCNJ4, OPRM1, AXIN1, SLC39A12, FGB, GHR, TF, GPIHBP1, FCER2, ANK1, SLC44A4, SLC5A8, KCNC2, MAS1, ANXA5, BTN3A2, AGTR2, IL12RB1, NPC1L1, TNFRSF4, ASGR1, ITGA2B, EDNRA, IL27RA, CD3E, LRRC70, ENG, CEMIP2, LRFN4, KCNJ2, LANCL1, CEACAM5, PRNP, ADAM9, CLMP, ERBB3, CD200R1, NT5E, CXCR5, AQP6, PCDHB8, CXCL12, GPR183, FCRL6, CYBA, HTR3C, CD93, AQP8, GABRB2, RCE1, HCRTR1, RTP3, ITGA2, HPGD, SLC71A1, MMP14, MUC4, PCDHGB3, ANO1, ENOX1, ADCY1, SEMA4D, SLC7A9, PLSCR1, ITGAX, IL23R, CLDN7, PLXNA1, SLC35A1, SLC45A1, ITGA1, MYO1D, GLRA2, IQGAP2, RXFP4, RARA, PCDH15, IL7R, DCBLD2, SLCO4C1, CFAP126, RAB17, BMP2, PCDHGA3, MAP4K2, CD226, CDH20, LGR6, SLC24A4, SSC4D, SLC38A3, SLC10A1, ART1, PARD3, JAG1, PKD2, HJV, STK26, EPHA6, CDH8, SLC6A17, GPR18, HCRTR2, UPK1B, SLC4A5, CHRNB4, EGFL8, CBLIF, FZD6, PTAFR, PRRG1, TSPAN13, SEMA3A, IFNGR1, TUSC3, RXFP3, ELANE, ANK3, MUC13, SV2B, LRRC52, PCDH17, SLC18A1, USP14, STEAP1, CDH4, CD274, BTNL2, CD69, SLC8A2, SCN4A, RTN4RL2, GLDN, SLC22A1, TAS1R1, PLPPR4, CSPG5, ITGA7, MAP7, ITGB6, NPC1, PLPP2, ABCB4, TM2D1, TSPAN33, SPNS2, CRB3, TRHR, PTGFRN, PLG, RRH, DUOX2, KIR2DS3, KNCN, HTR3B, CYSLTR1, KCNE2, CDHR1, TMBIM6, KCNE4, MS4A1, SLC2A9, MTCL1, CNGA1, CD72, CD22, KIR2DL4, ULBP1, SLC39A10, ABCB1, SEMA3E, ITGAL, HCN1, CD1C, HSP90AA1, VSIG2, FLVCR2, IL11RA, ATP1B2, GABRP, TNFRSF1A, PCDHGA4, SLC6A18, ITGA3, STX8, SLC67A2, GPR176, MPL, ACVR1B, ST3GAL5, GABRR3, NLGN3, GPER1, CFC1, HCN2, MTNR1A, PRRG2, PTPRB, ITGA4, HTR2B, KCNA5, PTEN, TGFA, SLITRK6, STRC, CEACAM6, TRPC6, SLC30A5, SLC4A4, BSN, NHERF2, IL17RB, CNR1, PLXNB1, ACHE, WNT4, ADCY9, TRHDE, SRPX2, CAV2, GNAT1, NPY4R, LILRA5, CLDN3, SSC5D, ABCC4, ESYT2, FGA, HTR1D, GJD3, ALK, TPO, CALHM6, MAEA, RTN4RL1, ADIPOQ, WNT6, LMBR1L, SLC35G2, STC1, COL17A1, SLC22A17, SYPL1, SERPINF2, TSPAN8, CCR4, TSPAN7, ITGA8, SLC2A13, NTSR2, CTSV, IL2RG, TM7SF2, SLC22A3, SLC25A4, ST14, TMPRSS2, ULBP3, KCNK12, MEP1A, KLRC2, TYRO3, CDH1, PCDHGB4, RIPOR2, NECTIN2, ENPP7, FZD9, CCR5, SLC12A2, TPSG1, ZNRF3, KL, DRD4, GFRA4, PGRMC1, TSPAN9, ANXA1, SLC22A9, APOH, APH1A, HTR2A, AQP9, ATP6V1B2, GPR3, CRIPTO3, MUC12, MIGA1, GABRA3, SDC3, LTF, APCDD1, PDGFRA, PTPRO, SLC17A4, IL6R, TRPM2, SLC33A1, CHRNA2, CDH5, SLC25A13, HAS1, CLDND1, PLPPR5, TSPAN16, SLC20A1, SLC39A5, SHANK2, SV2C, AMN, ZMYND10, TRABD2B, HSPA2, NDRG4, CPO, ITGB4, AMELX, RXYLT1, CD109, DPP4, BST2, ITGAE, KCNE1, GPR50, GLP1R, LTB4R2, CTSG, PARD6A, PDIA4, RHCG, TMC2, SCARB1, LMTK2, SMIM1, PLPPR1, HRH4, PARD6G, SCN5A, CD24, CD4, MUSK, FGF10, TNN, GABBR1, GFRA3, ERBB4, AVPR2, BSND, SLC11A1, SLCO5A1, CDH12, TSPAN12, TSPEAR, BTLA, PCDHGA5, DRAM2, VCAM1, MARK2, NPY1R, ADAM17, SLC39A14, SLC41A1, CHRNA5, LRFN1, PCDHA4, EBP, CACNB3, BTN3A1, GPR42, LIN7A, KCNH8, KCNQ1, CD164, SHH, GP1BA, HCAR3, GPRC5A, TFRC, CRYAB, MOG, OR52A1, ENTPD1, ADCY8, SPTBN2, AQP4, P2RX2, ARHGEF18, SSTR2, GPR31, NCR1, PCDHA1, DRD3, PTH2R, SLC22A12, ITGB7, ATP7A, GRM1, PCDHB16, SLC52A2, OR10H1, SGCE, ENTPD6, HLA-DRA, CD40, MC5R, NHERF1, CLDN15, GOT2, ADCY3, ADCY7, ADGRA3, SLC17A9, CD55, PCDH20, TRPM8, SLC7A8, BTNL9, TRPV1, APMAP, FERMT2, ERP44, TSPAN18, MET, EVI2B, TIMP2, PCDHGA12, TGFBR3, PROM1, NPY2R, TMC4, SLC22A4, RER1, SLC46A2, CDHR5, TLR6, CCR7, CHRM1, LRRC8E, CD58, PCDHGA9, SLC13A4, PCDH8, CDH18, SLC6A19, PLA2R1, SLC52A1, ITGAM, GPRC6A, IGF2R, FZD1, CHRNE, ITPR3, CLDN8, LPL, TMC6, MLC1, CAPN5, BTNL8, CX3CL1, CORIN, ADORA2A, TSPAN32, ITGB8, NOTCH1, CD27, PPFIA2, CDHR2, EPHA8, OR3A2, OTOA, P2RY6, GPA33, IL15RA, MRGPRX1, KRT4, DRD2, IGLL5, GPR88, SLC14A2, ADGRA2, TLR2, ADAM8, ANTXR1, NLGN4Y, SLC16A12, CD14, UMODL1, CHRNA3, PLXND1, PAPPA2, PTPRJ, IL12RB2, IL31RA, MEP1B, PDGFB, CLCNKB, CRB2, SELP, SLC26A3, AQP7, ENO1, SLC12A4, IGFBP2, KRT10, LRRC55, SLCO1B3, LRP2, TLR10, STBD1, FCRL5, PICALM, AQP2, GPR149, P2RX6, TGFBR2, LILRA2, SLC12A3, SLC28A2, PFKM, ANXA9, PCDHGA7, PAM, STIM1, PCDHA13, EDA, DVL1, SLC2A12, CLCA4, RAET1G, SLC9A3, LY6G5C, NLGN4X, IYD, KCNK6, SLC12A7, PDCD1LG2, MSR1, APH1B, SLC22A11, TMC5, IL33R, FCAR, NRG3, JAG2, MREG, RHAG, PTPRT, B4GALT1, CACNB2, NUMA1, DPEP1, FGFR2, SLC9A1, FRS2, NTRK2, GPR52, TYROBP, PCDHGB1, SLC24A1, PALS1, GPR84, CD320, FCRL3, PTPRG, VANGL1, SLCO2A1, GFRA1, KIR2DL3, GABBR2, KCNK4, BEST1, HVCN1, CASK, STXBP2, PLPP5, HTR2C, TAAR5, BACE1, TREML1, LRRC8A, TNFRSF13C, BRS3, MCOLN1, PCDH18, IL17A, PTPRK, LRFN2, TNFRSF10C, PCDHGB5, AIMP1, CSF2RB, GRIN2D, ACKR2, PCDHB4, SIGLEC6, GPR35, PCDHB2, MYO1A, NLGN2, SLC22A5, OPRK1, CALR, LIN7B, LOC102723407, LRPAP1, RYR1, GPR6, CLEC4A, APP, ADRA1A, RGR, DDR1, RAMP2, CDH22, GJB2, BCAP29, SEMA3G, ADAMTS15, CD83, KCNK5, MCHR2, PIANP, SLCO1C1, PKD1, ATP6V1E1, LRP1, TNFRSF11A, RET, SLC14A1, SLC16A6, SLC26A1, PILRB, LYVE1, SLC7A7, EPHA10, CALHM3, HTR1B, CR1, CD200R1L, MTNR1B, LRP12, CD86, SDC4, CD3D, PPP2R1A, CCR2, ASIC1, OXTR, TSPAN15, PTK7, GABRB3, ADGRL1, GUCY2D, GPSM2, CEACAM4, FLOT1, CD209, ADTRP, CD70, SFRP4, IL1RAP, ICAM4, LRRC8B, CFC1B, TLR8, CD99, GABRR1, HLA-DRB3, RAET1E, MBL2, MFGE8, CNNM2, ITGAD, GPR25, TRPC7, AREG, IL1R1, KIR3DL1, PODXL, GLRA1, HPN, SORBS2, NTSR1, PLPP4, EZR, GJB4, SLC16A7, SLC4A10, ACVR2A, HRH2, RYK, CXCR3, LRRC8D, ANK2, SLC22A25, SCUBE2, HNRNPU, SLC34A1, OR1D4, MAP3K5, CD38, CD96, TSPAN14, SLC16A11, ACKR3, MFSD1, HCST, SLC26A11, MOSPD2, SLC1A3, IL6ST, FAP, SGMS2, SLC4A2, L1CAM, TMPRSS11D, FLT3LG, CD81, STAB2, PTPRC, AMBP, OPN4, GRIN1, FCRL1, SSTR5, RTP2, TMEM8B, TFPI, TSHR, OSMR, ADAM15, CYP4A11, HLA-E, SORT1, SEMA6B, SLC8A3, SLCO2B1, PCDHB14, ADGRG3, SLC28A3, FFAR3, RALA, HAS3, VTCN1, CD1A, GPR150, C5AR1, TMPRSS11A, GP9, ASAH2, FGF22, P2RX3, KCNK7, LILRA4, CD300C, TNFRSF9, LRP4, ABCC2, GNAT3, CDH2, SLC16A8, CDH10, KIR2DS5, SLC17A8, SLC31A1, ACE, RAMP3, ABCC11, WIF1, CD8A, IL5RA, ATP1B1, PRKCI, IL3RA, PCDHB12, CNNM4, PCDH11Y, SPTB, CTNNB1, THBS1, ARRB1, CHRM5, LAMP1, LRRC7, ATP5PF, FUT1, SLC16A13, ITGAV, NPSR1, MMP15, KCNMB2, STRA6, PKHD1, GJA1, NLGN1, PCDHGA2, EMB, ROM1, BTN2A1, SEMA3F, SLC1A4, CCKAR, SIGLEC11, PODXL2, AOC3, DSG2, THBD, CD163L1, FZD10, LHCGR, PDCD1, GRIA1, TLR9, GRM5, OR10H4, CACNA1C, STXBP3, SEMA3C, SLC25A5, ATP2A2, SCRIB, LRRC8C, OR5T3, PSENEN, HRH1, MST1R, P2RX1, VIPR1, SLC60A2, CD46, MEGF11, ICOS, XG, PROCR, GRIK2, GP1BB, TSPAN17, RXFP1, FZD5, PLAU, EPHB3, CD8B2, HTR3D, MFSD2B, CCR3, TENM2, PHEX, SLC9A4, TRPC5, CCR8, AVPR1B, LMO7, GPR19, HTR1E, ATP6AP2, NTRK3, BMPR2, TENM4, SLC26A6, TLR4, GRM4, P2RY12, CHRNA1, NMBR, HRG, ADGRB2, TRPV5, DLG2, SLC8A1, ECE1, ADRA1B, TGFBR1, SGCB, PLGRKT, CRLF2, BSPH1, GJA3, CNTN2, TCIRG1, CFTR, HYAL2, RTP5, TSPAN31, KCNQ2, MERTK, PLD1, HS6ST1, SLC22A7, POPDC1, GPR37, PKD2L1, CLCN2, NPTN, GRM2, SGMS1, SLC17A1, KLRC1, CD1E, SLC25A11, CST8, NPHS1, GABRG1, AQP1, IL36R, GJA8, PTPRS, FGF8, CDH26, PDE4D, SLC29A2, SLC6A8, ROR2, SEMA3D, UTS2R, GPC1, ADRB3, HSPA5, EPPIN-WFDC6, FOLH1, SLC15A2, FZD3, CDH17, GRID2, CLEC14A, SEMA4G, P2RY2, C3AR1, SLC49A3, SLC17A2, GLRB, ATRN, KCNJ3, KIR2DL1, MYO1C, MCAM, SDC2, ADAMTS7, SLC16A4, CCR6, AAMP, CACNG4, CACNA1H, TSPAN19, APOA1, CDC50A, SLC5A3, SLMAP, JAM2, KCNH4, SLC34A2, P2RY11, TNIK, NRDC, CXCL9, GM2A, SPA17, KCNK16, SLC43A1, KCNJ11, RXFP2, KCNA1, BGN, KCNK3, F2RL3, IGDCC3, SCARA5, TMEM11, IFITM5, TMEM266, SLC16A10, SLCO1B1, B2M, CD1B, CDH9, PCDHA11, CHRNA6, TREM2, EPHA2, SLC18A2, GJB6, PALM, PCDHGC5, TNFSF18, SIGMAR1, NEO1, BTN1A1, CLPTM1, KCNK13, SLC2A6, TRPV4, PTPRN2, CD5L, SLC1A2, ROBO2, PLET1, PCDH9, PLXNB2, LPAR3, DNAI2, PCDHGA8, MAL2, NKG7, IGSF5, NRG1, LAPTM5, HTR5A, PLA2G1B, SLC4A1, RAPGEF6, MPZ, CRLF1, BSG, PTPRA, OPN1MW3, CYP4F2, GRIN2A, ADGRG7, PARD3B, CXCL10, PLPP3, TMC8, LIFR, PCDHA8, SLC19A1, BMP10, ADGRL4, SLC17A3, CLCA2, SYT13, CALY, ADAM29, FCGR3A, LRP6, GHRHR, ATP7B, ITGB2, NRXN3, IGF1R, MTTP, PCDH19, DISP1, FN1, ANGPTL3, S100G, RNF43, EGFL7, GNAS, SLC3A1, SULF2, TIE1, MIF, IQGAP1, FGF13, PDGFC, RTP4, CDHR4, PCDHB6, PCDHGC4, ADGRG4, CLEC1B, ADGRG5, ATP6V1A, KCNQ3, LGR5, CA11, CEACAM20, NMUR1, GABRR2, HLA-DPB1, SLC15A1, HEPH, CHRFAM7A, BTN2A2, TMPRSS11F, TENM1, CDH11, NCAM1, P4HB, CALCRL, SEMA6D, SLC6A7, FCER1G, PPFIA4, SLC43A3, CA4, ANPEP, SLC13A2, ADCYAP1R1, DAG1, DLG1, OR1E2, SMPD2, RAET1L, SPN, HILPDA, LY75, EPS15, CLEC2B, HTR7, CLDN4, VEGFA, GYPE, HLA-C, TEK, ADGRE2, CLDN1, MSN, PROKR1, IFNAR2, KCNK1, CCRL2, CA2, SLC7A6, CD47, CAV1, CD163, DIP2A, ADGRV1, FCGR2B, CD37, VAMP3, GPR34, GPR75, GABRB1, PSEN2, CDON, KCNH3, KIR2DS4, TACR2, FADS2, OR10H2, ATP12A, PLPP1, SSTR4, ADAM23, OR56A5, PLXNB3, APC, IGSF6, SCUBE1, LPAR6, ENOX2, AHCYL1, OPN5, WNT3A, ERBIN, KCNH5, ERP29, SLC24A3, TBXA2R, HLA-DMA, PCDHA7, PCSK9, SULF1, THY1, NPY5R, JUP, DSCAML1, FLVCR1, CNTNAP2, SLC6A2, IFNGR2, WNT5A, HLA-DQA1, ADCY10, GPC4, SLC16A14, PDGFRB, SLC7A10, ATP2B1, GABRA1, PCDHGA6, MUC20, NPR3, GPR68, TNFSF11, MARCO, MR1, HLA-A, SLC31A2, SIGLEC7, HLA-G, CLEC5A, AZGP1, LY9, GALR1, MUC1, GRM7, FAS, SLCO3A1, TNFRSF13B, MARVELD2, FSHR, OR10J5, GABRA6, FFAR4, SLCO4A1, OPN3, PIGR, FASLG, SYNJ2BP, PTN, PDGFA, KCNJ10, PCDHA9, IQGAP3, KCNH6, C1QTNF1, SLC37A2, SLC67A1, SLC4A7, GPR17, HFE, INSRR, ANXA2, GRPR, AMHR2, NGFR, HTR3A, PCDH7, HYAL4, ADORA3, GSR, UNC5C, PCDHGA11, VAMP7, CD59, ADGRG2, KIR3DL2, HAVCR2, GABRQ, ACKR4, SLC25A14, SLC38A4, ERBB2, SLC26A5, NCR3, BMPR1A, GPR151, ADGRD2, GPR39, ITGB5, MICB, SEMA4F, ISLR2, PERP, KCNA6, CEACAM7, VASN, NCR2, CD8B, PI4K2A, BMPR1B, ADGRB1, TNFRSF18, SLC6A12, ADGRB3, KCND2, CD80, KIT, TMC1, HSP90AB1, TNFRSF21, ADORA1, ICAM3, SLC5A6, TNFSF8, TMPRSS11E, AJM1, MC1R, PTGER1, KCNJ15, HIP1R, KIR3DS1, CUBN, PRKG2, TNFRSF25, MYO7A, LZTS1, GPR55, PCDHA6, CNTFR, PLXNC1, CD82, TREML4, LPAR4, CELSR1, ATP6V0D1, CLCN5, SHROOM4, HTR1A, SELL, GPC2, RAPGEF2, PROKR2, SHROOM2, VAMP1, GRIN2B, HS3ST3B1, TACR1, SLC4A11, PTK2, CD9, SEMA4B, TNFRSF12A, AQP11, NSG1, NPBWR1, OPN1MW, CLCNKA, NKD2, GLRA3, SLC10A2, TMIGD3, CORO1C, FGFBP1, EPHB4, SLC38A1, SLC12A1, ITGA5, CNKSR3, GABRG3, ACVR1C, HMGB1, VAMP5, NPFFR1, MCHR1, CHRM2, IL17RA, CD276, KCNH2, MC2R, P2RY8, IL2RA, PTGIR, FURIN, ATP8B1, EPPK1, ADCY2, FFAR1, NRP1, WNT1, TMEM102, SLC26A4, STOM, JTB, GP5, MFSD2A, JAM3, PCDH10, CXCR6, CMKLR1, SLC60A1, HM13, SLC22A6, CA9, SLC6A15, CCR10, PLXNA4, STX4, TM4SF5, P2RY4, PCDHGC3, GNRHR, SLC37A4, VANGL2, LCT, ADGRL2, EBI3, ATP4A, LPAR1, CDH6, ADRB1, PCDHGA10, ABCA1, NOD1, LAG3, KLRD1, KCNB1, S1PR3, ANKH, AQP3, SLC26A7, DDR2, TNFSF15, ZDHHC2, ABCC5, PCDHB3, SLC6A6, TRPM6, CHRNA9, ABCC1, CD244, SCNN1B, PTGDR2, SLC2A5, PACC1, TRPC3, FCGRT, P2RX5, IL15, SLC16A2, ANXA13, SLC6A13, NCSTN, GALR2, ROR1, SLC6A9, FLRT3, CAV3, TMEM150C, LILRB2, TM4SF1, SVOPL, ASIC3, CADM1, TMEM123, CLSTN3, TNFSF10, LBP, SLC23A2, TMEM150A, KLRF2, LTK, ADA, NDP, FRMPD2, FOLR2, CEL, AVPR1A, CALHM2, GJA4, TACSTD2, SLC16A1, SV2A, TRPC1, TMEM114, ACY3, AKR1A1, HLA-F, LPO, MPDZ, MFRP, EPHA7, MUC17, RDX, ITGB1, LPAR2, IDE, ATP1B4, STX3, CALCR, SLC26A8, PTPRZ1, SEMA4C, EPHA1, GPR20, GAL3ST1, OR11H4, MMD, TNFRSF10B, CHRNA10, PHB1, SLC2A2, HTR3E, IGLL1, CYSLTR2, DSCAM, GUCY2F, OCLN, CD74, PSEN1, TSPAN1, SLC52A3, MMP7, SPNS3, GPR32, ENPEP, CX3CR1, ATP1A1, LNPEP, TAS1R2, UMOD, NRCAM, KCNMB4, NOD2, CNTNAP1, HLA-DRB1, CTSZ, PTPRF, CD99L2, P2RX7, PCDHGB6, KCNK9, CPM, ECRG4, CALHM4, PRKCZ, SLC40A1, CNR2, TMEM130, ANTXRL, ULBP2, CD53, ADRA2A, GYPC, EPHA5, PTPRD, SLC4A3, LRRC32, PTPRU, SLC38A2, SHROOM3, MILR1, GPR137B, OR56A4, PLPPR3, SSPN, LY6G6C, OTOG, KCNK2, KCNK10, FLT4, SIRPA, DUOX1, PCDHGB2, CD28, SLC25A3, ELSPBP1, ICAM5, GRIA2, MFSD12, C1QBP, SLC2A3, TMEM150B, GRM3, CD44, TNFSF4, SLC12A6, RASGRP3, EDNRB, HTR6, OR5AR1, CD33, MAL, ASTN1, SLC22A2, FXYD3, CYP2W1, ABCA4, ADAMTS9, NUMB, KCNJ16, TRPV2, KCNN2, PLB1, SRPX, SLC26A2, NOTCH3, IL17RC, GABRD, SCNN1A, CCR1, SLC16A9, STK39, CD36, BFAR, INTU, CLEC9A, MSLN, SLC29A1, CHRNG, DLG3, CLSTN1, SELE, ICOSLG, PATJ, PVR, SEMA3B, CSF2RA, ATP6V1B1, AXL, FOLR1, SLC5A1, PCDHB13, HSPD1, FCER1A, SELPLG, ENPP1, PRPH2, BDKRB1, ICAM2, CD79A, CMKLR2, GRIK3, SIGLEC9, SSTR1, LRFN3, CYP4F12, TNFRSF14, TRABD2A, SLC1A6, XCR1, GPR65, ABCA7, GRIK1, VAMP2, HTR4, TLN1, CHRND, TMC3, CALHM5, AMOTL1, GABRA5, TLR1, GPNMB, PLPPR2, FLT1, MMP24, KCNV1, LRRC26, SORCS2, NHS, NOTCH2, GNA12, KCNJ5, VAMP4, KCNK18, LDLR, OPN1LW, PCDHB5, MYMX, SLC24A2, ALCAM, CLU, ROS1, CHRM3, CACNG2, NAALADL1, CHRNA7, FLRT1, LIPG, TNFSF12, GPRC5B, SLC16A3, ASIC4, TREML2, ATP5F1B, PCDHB7, NRROS, SAMD8, CLDN19, SLC22A14, GABRG2, GCGR, ADAM30, EPHB2, RAMP1, GPR4, RTN4R, SLC2A10, RC3H2, CHRM4, EPOR, SI, ITPK1, DVL2, TNF, CYBB, OPN1MW2, F10, SLC33A2, PRLHR, OPRL1, SDC1, RHO, KISS1R, EPHA4, GPC3, CSPG4, CXCR4, EPHA3, OPRD1, IL13RA2, GPR101, DCSTAMP, TRPA1, PDZD11, MLANA, GPC6, AJAP1, ATP6V0D2, SLC6A1, TRPM1, AGTR1, SLC26A9, PCDHA10, CHRNA4, TRAT1, IL2RB, TSPAN11, NOX4, GRM6, SLC38A6, TLR3, GPC5, P2RX4, TSPAN2, LMAN2, CDH3, SLC39A2, TPBG, SIT1, TNR, MMP16, SAPCD2, CLCN3, DMD, GABRE, SLC6A20, FUT4, GRIK4, HHLA2, EFNB1, CD2, DSG1, EREG, PCDHA3, SCN1B, VWDE, PLAT, RHD, NRXN1, EDA2R, F2RL2, CXCR1, SLC22A24, PDIA3, CD1D, CDH7, SLAMF8, BDKRB2, TAS1R3, TFR2, MS4A2, AQP5, ABCB11, CLCA1, CD6, PCDHA2, PCDHB9, SLC27A1, EPB41, LILRB3, NAIP, ADCY5, ICAM1, MGAM, CLIC5, SLC37A3, SHROOM1, PLAUR, UPK1A, RAB13, MPZL1, FGFR4, PLVAP, NPR2, PCSK6, CLSTN2, SIPA1L3, TBCD, EPPIN, LRRC38, GRM8, SLC5A12, SLC20A2, WNT5B, CTNNA2, PMEL, SLC1A5, MAG, MFSD8, SLAMF1, SFRP1, OR5T1, ERMAP, ITGA6, CSF1R, SLCO1A2, KCNH7, ADAM10, HLA-DPA1, ADGRE1, OR6T1, GJB1, EPHB6, UNC5D, KTN1, TRPV6, CTLA4, ABCG1, CXADR, IL9R, SLC46A1, KCNMB3, PROM2, HBEGF, FGG, FLOT2, SLC39A8, SIRPB1, NINJ2, FLRT2, SLC17A6, ADGRE3, KCNH1, PCDHA12, NPBWR2, OR10H3, FAT1, GALR3, GABRA2, PTH1R, PTPRM, GPR22, ACVR2B, ATP6V0A4, TGFB3, OLR1, PARD6B, TENM3, LTB4R, RHCE, SLC34A3, ASPM, TMC7, TMX3, CLEC2D, ANXA4, CDH16, PTGER3, SLC28A1, SLC39A6, OTOP1, MME, ACVRL1, ENPP3, CLEC12B, EGFR, MBP, GABRA4, YKT6, TNS1, TRPV3, SLC1A1, FLT3, CRHR2, GPR143, CD200, H1-1, LGR4, LGALS3, SLC7A2, IL13, TM9SF2, OTOF, SCN2A, F2R, P2RY1, ATP2B4, LRRN4, OR1D2, ARRB2, ABCG5, SLC7A5, LRFN5, M6PR, EMP2, SLC7A11, AMOTL2, CEACAM1, CLCN4, C3, CHRNB3, GPR174, ANTXR2, HAS2, ELAPOR1, STAB1, ESYT3, DSTYK, TACR3, ADGRD1, HLA-DQA2, PRKAA1, RAB27B, EFNB3, CRB1, NPFFR2, TNFRSF10A, GPR15, GPR12, BTNL3, LIN7C, CD5, KDR, MRC1, PCDH11X, SLC22A13, PTGFR, CDH24, FAM234A, PRLR, CRHR1, KCNA4, ADAMTS13, HLA-B, CALHM1, CLEC1A, IL12A, GHSR, KCNK15, SLC3A2, LY6D, SLC51B, ADCY4, EPGN, MELTF, HMMR, SERPINA5, OR11H7, DRD1, IL12B, SEMA6A, CD19, CLCN1, OPN1SW, SCUBE3, SVOP, PDPN, HRH3, LAYN, CDH13, AKAP7, TSPAN6, SLC29A4, AQP10, FCRL4, FGFR3, TGFB1, SLC6A3, IRAG2, BCAM, SPNS1, FGFR1, SEMA6C, SLC9B2, ECEL1, ABCB5, MYMK, SLC2A4, NFASC, TAS2R16, UGT1A1, PCDHB10, RDH8, PCDH1, DCLK1, SLC23A1, FCRL2, CDH19, OR10H5, TMEM235, DMBT1, KLRK1, CLIC4, HHIP, SLC39A4, MXRA8, CEACAM8, CLEC4M, SLC7A1, SLC37A1, RSPO2, TSPAN5, ADRB2, SLC11A2, SLCO6A1, MICA, VSIG1, CSF3R, CD63, CD3G, SLC4A9, AGER, BOC, NCKAP1L, TIGIT, PTPRH, NOTCH4, ATP1A4, KLRF1, ARSB, RHBG
